Paper: PMC11111860
Source: Rummagene, which extracts columns of genes from supplementary tables. Genes are given as human symbols even where the study used another organism, and not in the table's order.

Column: fpain-05-1374929.nxml-Table_4-Transcriptomic_classification_von_Buchholtz_et_al
Genes (9): C4A, SUPT20H, C9, C5, C7, C6, C3, C2, C12orf57
